Source: Rummagene, which extracts columns of genes from supplementary tables. Genes are given as human symbols even where the study used another organism, and not in the table's order.

Genes (850): MLF1, KCND2, ADGRG7, ST6GALNAC1, PRKACA, WDR64, TRIB1, ARHGEF12, STING1, PPP2R2D, DHX35, PDIA6, PKHD1, NLGN1, ENDOU, RBMXL2, NLGN4X, ANKFN1, NLRP5, C16orf78, DOCK4, RBBP8, BAZ2B, PLA2G4E, SCAF11, MAF, DNMT3A, POT1, TNFRSF8, PNPLA6, PNPLA8, EPHA6, C3orf18, MYO15A, NLRP13, RHNO1, EZH2, FLRT1, NFKBIZ, VAV1, JMJD7, CDKN2B, GALNT8, BLTP3A, PEX5L, TMTC2, NR4A3, EFCAB5, ADAM2, TSHZ2, RGS5, KLHL31, MYOM2, HIP1, SUPT5H, NEK11, NPEPL1, SI, RPS9, UVRAG, NOL11, CACNG1, ATP13A5, GDF15, GBE1, ID2, ZNF420, HELQ, CALB1, RNF32, NEBL, ANGPT4, KCNMA1, SCGB1A1, SNTG1, PPP4R3B, ASAP2, TGIF1, FGF13, NTSR2, TET1, DLG2, LYRM4, PEPD, ARHGAP15, VCL, MAP2K4, CREBBP, PAWR, ZNF540, TSSK6, STRA8, PAX3, SIN3B, C3orf22, TESMIN, SMARCA4, CYB561, INPP5A, COL6A6, SLC9D1, CFTR, MED13, GALNT17, MRPS23, RIMS2, RPAIN, P4HB, NECTIN3, POLR2H, SPAG1, RASSF8, MACROD2, BTBD17, ARHGAP45, TOMM34, PLVAP, RTKN2, KMT2C, TENT4B, KCNS3, LRRC28, RARA, SLURP1, FAM3D, LLGL2, MEF2B, RESP18, EPHB1, PIGV, ARHGAP42, AXIN2, ZNF423, NR1D1, MARK4, CDH18, ATOH1, NR1I2, SCPEP1, KNG1, HBQ1, SLC17A6, RSL1D1, FGD6, SEPTIN4, TMEM72, DNMT1, LAMP3, CBLN1, ORMDL3, DIPK2A, RASA2, CNOT4, RHEB, ZIM3, MYO16, ROBO2, AKAP1, TECR, PALM2AKAP2, CDKL2, ADSL, USP6NL, CCDC170, DISP1, TBX1, PTEN, SLC7A4, NPLOC4, MSL2, GOLIM4, PTCHD1, PLEKHA1, THSD7B, SUSD6, USP32, USP13, SLC26A11, TRIM42, NAA11, HEBP2, CALD1, HMCN1, NWD1, DDX10, ITGB6, CCDC190, FAM133B, CCDC171, KDM2A, FSIP2, KCNK16, SPTBN2, DTWD1, SACK1D, PIK3R2, TECPR1, EIF4G1, MATK, SLC22A2, SSR2, SCUBE1, KIF26B, ASCC3, MALT1, MARCHF2, SLC35F2, C21orf58, CDK6, ARL6, TTLL1, GRIK2, KMT2E, TMEM242, THBS1, SLC14A2, PTPRD, ASXL3, CDV3, THEM4, RPS4X, LNP1, INSYN2A, KIRREL1, PRMT2, SKI, FBRSL1, COL9A1, TAF4B, CTSL, PIK3R5, OAT, KCNIP1, INCENP, POLR2K, C20orf144, F2RL3, CTSK, CD1D, CNTF, SYCE1L, CCDC63, DIP2A, PTP4A3, TMLHE, BRWD1, GNAS, SYT1, OTUB1, KCNK9, ALPK3, AUTS2, ARHGEF7, PLCB4, AAMDC, P2RY11, RXFP4, GIMAP8, OXR1, CNOT3, EWSR1, GZMA, TRUB1, RNF168, ENKUR, B4GALT5, CHRAC1, ABCA8, PAX7, GRK2, THRSP, B3GALNT1, CAMK2D, AASS, PRKCZ, SCUBE3, ARID1A, SAMD3, AGO2, CBFA2T2, GAPDH, KDM4B, PURG, SUPV3L1, MRPL3, ANGPTL3, ABHD17C, PI4K2A, KCNIP4, ZNF687, FHIT, PRPF38B, CUX1, SNRNP40, NKAIN2, SPANXA1, FGF12, AKAP8, OMG, CACNA2D2, ITFG1, ELAPOR1, CPAMD8, LYPD5, ARHGEF28, NTRK2, ANK1, ZBTB20, LBP, C6orf89, ZNF430, KCTD14, TRIM41, ADGRE2, RAB6B, BFSP2, SLC9A1, SLC35E1, AJAP1, PPIL2, RPL36A, ATE1, MICU1, VPS8, ARNT, RALYL, MTAP, PSMC4, NDUFAF2, MECOM, GLDC, ATM, TTC28, PDIA5, BCAS4, NOG, LSS, OLIG1, S100B, S100P, CADM2, RGS20, CCDC39, SPEM1, ACSS2, EFNB2, ZNF57, CABIN1, LOXHD1, TOP6BL, SLC75A1, GARIN6, VEZT, ZNRF1, FADD, ADAMTS3, IRS2, OR5M1, SIPA1, ANO1, SPNS3, SNX3, PPP2R3C, SLC8A3, SERPINE2, N4BP1, PSMA8, ZC3H12C, RNF43, SSBP1, RCC1, DAAM1, LINGO1, CTTN, SYCP2, TNFRSF18, STK32A, LRRTM3, ESR1, PPFIBP1, ZNF548, ZMAT3, POU5F1B, PPM1D, AGBL4, B3GNT6, MIOX, CDH4, PEAK3, DPF1, RIMKLB, NUDT17, DDC, KALRN, HOMER1, VWC2L, IFFO1, NAALADL2, EBF2, ATP1A3, TFDP2, PPIH, UBR3, GK5, COL6A1, PLXNB1, PAQR5, USE1, MCCC1, PHC3, NRXN1, ADCY5, PDE8A, ZNF652, ITGA9, TMEFF1, UBE2L3, MB, SMCO2, PACSIN2, SELENON, CNTN4, PLS1, TPD52L1, CDK5R1, LCLAT1, EFCAB9, GAL, PLA2G4B, STXBP4, ARNT2, ASIC2, PIGZ, SIK1, CTNNA3, GATA5, ZNF750, SMARCE1, COMT, SLC25A16, HORMAD1, RTP2, ATP1B1, AIFM3, CYB5R4, DHFR, TOP2A, AMBP, RAD18, CERCAM, DIDO1, TUSC2, CP, CLEC4E, LIPH, CCNY, ARPC4, SLCO2B1, NPM2, C1orf21, SIM2, SPSB4, ROBO1, KDF1, MBNL1, CELF2, DCUN1D1, LHFPL4, SDK1, RHBDD1, HAPLN4, MTREX, RAB3D, HNF1B, SYT7, FPR1, SEPHS1, CTTNBP2, TRAP1, CLNS1A, HEATR3, CCDC181, DENND3, RIT2, MAGEC3, TERF1, CRADD, FEZF2, CD96, OSBPL9, LARP7, LMNB2, CA10, TM6SF2, TBC1D2, SPTA1, ADGRB1, SYNGR2, PRKCA, ZNF525, MRTFA, ARHGAP17, KLC2, ZBTB38, CPT1A, YIF1A, AFDN, SMIM24, METTL23, SVOPL, LRFN5, CNOT1, ADGRE3, RAPGEFL1, SLC46A1, RIC1, MAP1LC3C, MUC6, TNFRSF19, CABLES1, SHISA9, RNF7, GDPD1, QKI, ADGRE1, APBA2, ZNF217, MANBA, ZNF675, GMPPA, RSRC1, FBXO42, PPP6R3, UTS2B, RNF113B, RPL19, ITGB1BP1, MYRIP, KLHL29, ZBTB24, OR9I1, LRRC30, PPP2R3A, TP53, CACNG3, WARS2, PLXNA1, STXBP3, TRIM37, SULF2, MFSD2B, PAGE1, MFAP5, SLC35C1, CDCP1, KCNU1, SNX20, RASA3, LSM4, AFG2A, RPS24, HPSE2, MAN1A2, FGF10, ELL, CPA5, ZNF274, MAP6D1, ANXA13, EDIL3, GLS, TRAF3IP2, SERPINA5, SAMD1, MYO7A, FNDC3B, LMF1, STAG1, CCDC7, KCNMB2, SLC15A5, DYNLRB1, RBM5, CSTF2T, MCTP2, CSGALNACT2, MRPL21, WDSUB1, FOXJ2, MYOZ3, WIPF2, NUFIP2, VEGFC, TIGD3, RAPGEF2, ABHD10, SMYD3, CLSTN2, ATP2B2, WDR5, PCCB, SYNPO, PUM3, B3GALT2, ADGRL3, TRAPPC9, OLFM2, GALNT7, EFNA5, TRMT10C, C10orf105, YBEY, CALN1, LYRM1, ADNP, RGMA, KIAA1614, WWTR1, CPVL, C7orf33, EIF3G, KLLN, MECP2, C17orf67, CYRIA, SETBP1, TENM3, RPE, TSC22D2, THRA, SCYL1, GRB7, IL7, FBXW8, RPL36, MME, TBL1XR1, KDM4C, KATNA1, SESN3, LRMDA, PSMD12, GADD45B, PEBP1, SPECC1, CATSPERG, STRBP, USP35, TGFBR2, GDPD4, CFAP300, THSD4, TIMM13, ST6GALNAC5, OR10Z1, ITGAM, LRTM2, CC2D2A, GREB1, ICAM2, IGFBP4, TPST1, XYLT1, CABP1, GRIN2A, AK9, RUFY2, FECH, PHACTR3, HGFAC, CEP112, ANKRD46, DTNBP1, SCHIP1, FHOD3, ANKS1B, NOM1, EMILIN2, CDC6, CDKAL1, FYN, SKIL, MRC2, NECAB2, HNRNPA2B1, SAMD12, SERTAD2, WNT11, PREX1, SLC20A2, ADGRB3, P2RY12, SRPRB, SLC7A10, MSL1, CSE1L, LY75-CD302, PTPRZ1, ERBB2, PRPF19, GRIK4, ATP11B, PSD3, BCAS3, CASKIN1, RERG, RNF213, LUZP4, BLM, TIAM2, REPS1, TAFA5, OR2L3, NRK, PTPRM, CD1E, IKZF3, ATRNL1, KCNA6, SGTA, CD101, REEP2, KRT28, ATAD1, UBR2, FOXP2, MRPL57, TRPS1, RBFOX1, NIPBL, ALPK1, PFKFB3, SMCHD1, ACTC1, PPFIA2, NETO2, ATG4C, DERL1, FLNB, HK1, AIP, RSL24D1, SSNA1, AFG1L, GSK3B, HMGB4, TTC14, LHPP, CFAP276, RCE1, MTMR11, RNF150, NKAIN3, CD9, NDUFC2-KCTD14, NR5A2, SBK2, ARID2, ZNF695, PTPRK, KCNE4, NCALD, CHST4, SEZ6L, BPIFB2, BMPR1B, COL25A1, NSD3, ARAP1, BCOR, UQCR10, CDK12, VPS51, ACER3, TACC1, SLC30A8, LRP1B, ATP8B4, BMF, PTPN2, CPLX4, COLGALT1, S1PR5, KANK1, SHANK2, PHLDB2, PXYLP1, EVC2, GABRA4, P2RY6, FLRT3, SIX4, SLC44A2, NREP, XRN1, TCAP, DYM, MAML3, GPR22, GAB2, KCTD10, TNN, RB1, RNF180, PCSK2, NRP2, TCIRG1, SLX4, RAP1GAP2, SMC6, PRKAG2, DLG1, FIGNL1, PHACTR2, CD6, OR52B2, NFATC1, NKX2-4, ZBTB7C, CADPS2, FBXL20, SHFL, NR2E1, PATL1, P2RX7, ZNF845, AKAP8L, CDH8, GATAD2A, SPEG, TDG, TEX10, CLEC4D, IGLON5, SYT11, ZDHHC18, LSM7, MRPS22, KCNK7, SHC2, ADAM32, TRPC7, SAMD5, SEMA3A, TAPT1, KRT24, KAZN, ETF1, GSDMA, SHBG
Column: oncotarget-06-37169-s004.xlsx-Supplementary_Table_S3-Supplementary_Table_S3_Genes_affected_by_chromosomal_rearrangements_in_breast_cancers
Caption: 1327 rearrangements had at least one of their two breakpoints in 985 genic regions (**Supplementary Table S3**)

Paper: PMC4741922
